Gene lists read by software from the paper's tables and supplementary files (Rummagene). Names were converted to human gene symbols, whatever the organism studied; row order is not kept.

Genes (12): ADH1B ANGPTL4 CALB2 CXCL9 FN1 GAS6 MANSC4 NSF NT5C2 RAB1A TCEA2 TIMD4
Column: 12964_2026_3140_MOESM4_ESM.xlsx-Sheet1-Unnamed_1

Genes (51): ACAD10 AGPAT4 AIDA ALDH2 APOC1 APOE ATXN2 BRAP BROX C12orf43 C19orf38 CARM1 CDKN2A CDKN2B CELSR2 CEP68 CFDP1 COL4A1 COL4A2 DNM2 EDNRA FAM177B FES FURIN GGT7 HHIPL1 HNF1A IGF2R LDLR LPA LPL MAP1S MIA3 PHACTR1 PHB1 PLG PTPN11 RPL6 SH2B3 SLC22A1 SLC22A2 SLC22A3 SMARCA4 TIMM29 TMED1 TMEM170A TRIB1 WWP2 YIPF2 ZNF652 ZPR1
Column: 12964_2026_3140_MOESM5_ESM.xlsx-Sheet1-Supplementary_Table_4_Gene-level_associations_with_Circulatory_Plaque_Burden_CPB_identified_by_MAGMA; 12964_2026_3140_MOESM5_ESM.xlsx-Sheet1-Unnamed_1

Genes (42): ALDH2 ARHGAP42 ATXN2 BCAR1 BRAP CARM1 CCDC159 CDC37 CDKN2A CELSR2 CFDP1 COG8 DNM2 FCHO1 FES FURIN GGT7 GUCY1A1 HTRA1 IL6R LPL LRP1 MAP1S MIA3 MSL2 MTAP NFAT5 PDE5A PHB1 PRKAR2B PSRC1 SH2B3 SHMT2 SLC22A1 SLC22A3 SMARCA4 SORT1 STAC3 TIMM29 TMEM170A WDR59 YIPF2
Column: 12964_2026_3140_MOESM6_ESM.xlsx-Sheet1-Supplementary_Table_5_Transcriptome-wide_associations_with_Circulatory_Plaque_Burden_CPB_identified_using_FUSION

Genes (43): ALDH2 ARHGAP42 ATXN2 BCAR1 BRAP CARM1 CCDC159 CDC37 CDKN2A CELSR2 CFDP1 COG8 DNM2 FCHO1 FES FURIN GGT7 GUCY1A1 HTRA1 ID1 IL6R LPL LRP1 MAP1S MIA3 MSL2 MTAP NFAT5 PDE5A PHB1 PRKAR2B PSRC1 SH2B3 SHMT2 SLC22A1 SLC22A3 SMARCA4 SORT1 STAC3 TIMM29 TMEM170A WDR59 YIPF2
Column: 12964_2026_3140_MOESM6_ESM.xlsx-Sheet1-Unnamed_1

Genes (77): ARHGAP42 ARL14EP ATP5MC3 B9D2 CABP1 CADM1 CAV1 CCDC97 CDC37 CDH13 CDKN2A CDKN2B CELSR2 CEP68 CFDP1 CGREF1 COG8 CTSZ EIF2B2 EPOR ESD FER FES FNDC3B GGT7 GUCY1A1 HMBS HP IL6R KDM4B KLF3 LIPA LOXL4 LPL LRCH1 LRP1 LTF MARCHF2 MLEC MORF4L1 MTAP NFAT5 NME7 ODAD3 PARVA PCCB PECAM1 PHB1 PHETA1 PITPNA PRKAR2B PSRC1 R3HCC1L RAPGEF5 RDX RGL3 RILP RTN2 SAMD10 SCARB1 SH2B3 SH3BP2 SHMT2 SIPA1 SLC22A1 SLC22A3 SMAGP STAC3 TFCP2 TIPARP TOMM40 UBE2Z VDAC2 VPS72 WASHC5 ZFYVE28 ZNF652
Column: 12964_2026_3140_MOESM7_ESM.xlsx-Sheet1-Supplementary_Table_6_FOCUS_credible_sets_of_candidate_genes_for_Circulatory_Plaque_Burden_CPB; 12964_2026_3140_MOESM7_ESM.xlsx-Sheet1-Unnamed_1

Genes (32): AGPAT4 ANGPTL4 APOE ATXN2 CELSR2 CHRNA5 EDNRA ELL FURIN GGT7 HDAC9 HHIPL1 IGF2R JCAD KANK2 LDLR LPA LPL LRP1 MAP1S MIA3 MMP12 MMP13 MTAP NFAT5 PHACTR1 PLG PLPP3 SLC22A1 SLC22A2 SLC22A3 SPC24
Column: 12964_2026_3140_MOESM8_ESM.xlsx-Sheet1-Supplementary_Table_7_Variant-level_credible_sets_for_Circulatory_Plaque_Burden_CPB_identified_by_SuSiE_and_FINEMAP

Paper: PMC13741550
